Paper: PMC4393729
Gene lists read by software from the paper's tables and supplementary files (Rummagene). Names were converted to human gene symbols, whatever the organism studied; row order is not kept.

Column: jcmm0016-3009.nxml--Gene_Symbol
Caption: of telomere length in MM, we determined the expression level of a list of **3**  The 16 selected genes involved in telomere maintenance and telomerase activityDKC1FBLGAR1HNRNPA1HNRNPCHNRNPKHSPA9IMP3KRASNHP2NOP10NOP56RB1YWHAEYWHAQYWHAZ
Genes (16): DKC1, FBL, GAR1, HNRNPA1, HNRNPC, HNRNPK, HSPA9, IMP3, KRAS, NHP2, NOP10, NOP56, RB1, YWHAE, YWHAQ, YWHAZ
